Gene lists read by software from the paper's tables and supplementary files (Rummagene). Names were converted to human gene symbols, whatever the organism studied; row order is not kept.

Genes (46): VWF, ZFYVE19, PLCB4, TSPAN4, SHANK2, THBS1, SPATA22, CC2D2B, WDR81, ANKEF1, PPFIA1, SSTR1, SPAG9, SNRPB2, CSMD1, MYO16, MIPOL1, PUS7L, NKAIN2, ASB7, ANO2, RAP1GAP2, PKHD1, PYROXD2, ADAMTS16, IVD, HIVEP2, NDST4, ABCA12, IRX1, CYRIA, SPACA7, TBC1D32, SNAP25, MACROD2, PLOD2, ADCY2, DHCR7, KIF16B, VWC2L, UNC80, CRTAC1, SUN3, MTRR, CLVS2, ABCA13
Column: JAVAR-7-234.nxml--Nearest_gene
Caption: SNPs analyzed. A set of 76 SNPs resulted associated with RUH trait (Fig. 1). **Table 2**  List of significant SNPs for rear udder height traitPLOD2LOC616092UNC80VWC2LABCA12LOC782072ABCA13C4H7orf57SUN3VWFANO2PUS7LTRNAY-AUANDST4NKAIN2LOC781754MIR2478LOC101904186CLVS2TBC1D32LOC104972971HIVEP2THBS1IVDZFYVE19CHP1,EXD1LOC107132890LOC788293MIR2293LOC788214FAM49AMYO16SPACA7MACROD2PLCB4ANKEF1SNAP25LOC1019001915KIF16BSNRPB2SPAG9RAP1GAP2SPATA22WDR81MTRRADCY2ADAMTS16IRX1LOC100301305ASB7MIPOL1SSTR1LOC101904185PKHD1LOC100296156C26H10orf131CC2D2BCRTAC1PYROXD2CSMD1LOC104970060LOC104976024PPFIA1SHANK2DHCR7LOC101902793LSP1, PRR33TSPAN4

Paper: PMC7320818
